Paper: PMC10331992
Gene lists read by software from the paper's tables and supplementary files (Rummagene). Names were converted to human gene symbols, whatever the organism studied; row order is not kept.

Column: 12929_2023_947_MOESM2_ESM.xlsx-Table_S5-Unnamed_1
Caption: Bacteria were isolated from tissue biopsies collected from GAS patients (Additional file **2**)  Additional file 2. Tables S1-S6
Genes (457): ABCF1 ACLY ACO2 ACTN1 ACTN4 ACTR2 ACTR3 ADAM10 ADSS2 AHCY AIF1 ALAD ALDOA ALDOC ANK1 ANP32A ANP32E ANPEP ANXA1 ANXA11 ANXA3 ANXA4 ANXA5 ANXA6 ANXA7 APBB1IP APEH APEX1 APMAP APOA1 APOBR ARG1 ARHGAP1 ARHGAP25 ARHGAP30 ARHGDIA ARHGDIB ARPC1B ARPC2 ARPC3 ARPC4 ARPC5 ATP2A3 ATP5F1A ATP5F1B ATP5F1C AZGP1 AZU1 B2M BASP1 BCAP31 BID BIN2 BPI BST1 C3 CA1 CA2 CAB39 CALD1 CALML5 CALR CAMP CANX CAP1 CAPG CAPN1 CAPZA1 CAPZB CAST CAT CAVIN2 CBX3 CD101 CD177 CD36 CD44 CD47 CD53 CD63 CD9 CDC42 CDV3 CEACAM6 CEACAM8 CFL1 CFP CHI3L1 CHIT1 CLC CLIC1 CLTA CLTB CLTC CLU CORO1A CORO1C CORO7 COTL1 CP CPNE1 CPNE3 CPPED1 CRISP3 CS CSTA CSTB CTSG CTSS CTTN CYBA CYBB CYCS CYRIB DBI DBN1 DBNL DCD DEF6 DIAPH1 DLD DPP3 DSG1 DSP DYNC1I2 EEF1G EEF2 EFHD2 EHD1 EHD3 EIF3A EIF4B ELANE EMILIN1 ENO1 EPB42 ERP29 ERP44 EZR F13A1 FABP5 FAM107B FBP1 FCGR3A FCGR3B FCN1 FERMT3 FGA FGB FGG FGL2 FKBP1A FLNA FLOT1 FLOT2 FN1 FNBP1 FTL G6PD GALNS GANAB GAPDH GCA GDI1 GDI2 GGH GLIPR2 GLO1 GLOD4 GMFG GNAI2 GNAQ GNB1 GNS GOLGB1 GOT1 GP1BA GP1BB GP9 GPD2 GPI GRB2 GRN GSR GSS GSTO1 GSTP1 GUSB GYG1 H1-0 H1-3 H1-5 H4C1 HADHB HBA1 HBB HBD HCLS1 HDGF HK3 HMGA1 HMGB2 HMGN1 HMGN2 HNRNPA2B1 HNRNPD HNRNPK HNRNPM HNRNPU HNRNPUL2 HPRT1 HSD17B4 HSP90AA1 HSP90AB1 HSP90B1 HSPA4 HSPA5 HSPA8 HSPA9 HSPB1 HSPD1 HYOU1 ICAM3 IDH1 IDH2 IFI16 ILK IMPA1 IQGAP1 ITGA2B ITGA6 ITGAM ITGB1 ITGB2 ITGB3 JUP KERA KIF5B KNG1 KPNB1 LAMP2 LASP1 LBR LCN2 LCP1 LDHA LDHB LIMS1 LMNB1 LRG1 LRRFIP1 LSP1 LTA4H LTB4R LTBP1 LTF LYN LYZ MACROH2A1 MARCKS MATR3 MCEMP1 MDH1 MDH2 ME2 MGAM MMP8 MMP9 MMRN1 MNDA MPO MSN MTPN MVP MYH9 MYL6 MYO18A NAGK NAMPT NAPRT NCF2 NEXN NHERF1 NONO NPC2 NPEPPS NPM1 NUCKS1 OLFM4 OLR1 ORM1 OSTF1 P4HB PA2G4 PACSIN2 PADI4 PAFAH1B1 PARK7 PARVB PDAP1 PDCD6IP PDIA3 PDIA6 PDS5B PDXK PEBP1 PECAM1 PFN1 PGAM1 PGD PGK1 PGLS PGLYRP1 PGM1 PGM2 PHB1 PHPT1 PKM PLBD1 PLEC PLEK PNP PPBP PPIA PPIB PPP1R12A PRAM1 PRDX1 PRDX2 PRDX3 PRDX5 PRDX6 PRKAR1A PRKCSH PRTN3 PSMA1 PSMA3 PSMA4 PSMA5 PSMA6 PSMB1 PSMB3 PSME1 PTMA PTPA PTPN6 PTPRC PTPRJ PTX3 PYCARD PYGL QPCT QSOX1 RAB10 RAB11FIP1 RAB1B RAB27A RAB27B RAB7A RAB8A RAD23B RALY RAN RBM8A RCSD1 RETN RHOG RNASE2 RNASE3 RNH1 RNPEP ROCK1 ROCK2 RPIA RPN2 RSU1 S100A11 S100A12 S100A4 S100A6 S100A8 S100A9 S100P SAFB SDCBP SELL SELP SEPTIN7 SERBP1 SERPINA1 SERPINA3 SERPINB1 SERPINB10 SERPINB6 SFPQ SH3BGRL SH3BGRL3 SLC2A1 SLC4A1 SOD1 SOD2 SPTA1 SPTAN1 SPTB SPTBN1 SRC STIP1 STK10 STMN1 STOM STX7 STXBP2 SUMO2 TAGLN2 TALDO1 TBCA TCN1 TF TGFB1 TGOLN2 TKT TLN1 TMA7 TMSB4X TNFRSF10C TPI1 TPM3 TPM4 TSN TTR TUBA4A TUBB1 TXN TYMP UBA1 UBE2L3 UGP2 UQCRC1 VASP VAT1 VCL VCP VIM VNN1 VNN2 VPS35 VWF WARS1 WDR1 WIPF1 YBX1 YWHAB YWHAE YWHAG YWHAH YWHAZ ZYX
